Source: Rummagene, which extracts columns of genes from supplementary tables. Genes are given as human symbols even where the study used another organism, and not in the table's order.

Genes (7): POLR3F POLR3E CDK5RAP1 CKLF MIEN1 CD82 POLR3G
Column: pone.0262509.s002.docx-0-Serial_No_1
Caption: follows. In the study area, C. oleifera plants with satisfactory economic characteristics were recorded (**S2 Table**)  Original of the excellent Camellia Oleifera plants.(DOCX)  Click here for additional data file

Paper: PMC8775352
